Gene lists read by software from the paper's tables and supplementary files (Rummagene). Names were converted to human gene symbols, whatever the organism studied; row order is not kept.

Genes (81): IL12B, AMD1, CD80, CYP1B1, MSR1, FFAR2, IFNG, PAOX, SLC16A3, HADH, IL17A, ALOX12, KLRK1, CD86, CD163, IDO1, SAT1, NFE2L2, RORC, TBX21, TAGLN, SLC16A1, FTL, ECHS1, GZMB, HDAC3, LPCAT3, KYNU, SRM, ACSL4, CTLA4, KEAP1, MTAP, CXCR3, GZMA, COL3A1, SLC40A1, TDO2, IL22, ACAT1, HDAC1, HCAR2, ALOX5, PDGFRB, SLC5A8, GNLY, KLRD1, PRF1, FTH1, ACADSB, CCR6, FFAR3, IKZF2, IL2RA, FOXP3, TNFRSF18, HADHB, CYP1A1, STAT1, CD8B, HMOX1, COL1A1, AHR, NKG7, IL10, SLC7A11, SMS, CD8A, GPX4, KMO, SMOX, ACADS, TGFB1, NCOA4, IL17F, ACTA2, MRC1, TFRC, HDAC2, ODC1, IRF5
Column: 12967_2026_8738_MOESM4_ESM.docx-0-Gene_symbol

Genes (46): HADHB, SMS, FFAR2, CYP1B1, AMD1, NCOA4, AHR, HDAC2, KYNU, ACSL4, PAOX, KMO, KEAP1, SLC5A8, HDAC3, LPCAT3, SLC16A3, ACADS, SAT1, ALOX12, SRM, GPX4, SMOX, ACAT1, ALOX5, HDAC1, ECHS1, HCAR2, HADH, IL22, SLC7A11, ODC1, FTH1, TFRC, HMOX1, FTL, ACADSB, SLC40A1, MTAP, TDO2, IDO1, NFE2L2, SLC16A1, CYP1A1, IL10, RORC
Column: 12967_2026_8738_MOESM7_ESM.xlsx-LOO_stability_long-excluded_gene

Paper: PMC13721341
